Gene lists read by software from the paper's tables and supplementary files (Rummagene). Names were converted to human gene symbols, whatever the organism studied; row order is not kept.

Genes (207): ADNP2 AMER1 ARID3B ASNS ATP6V1F BCL7B BCL9 BCOR BEX2 BUD23 BZW2 C1GALT1 CALU CAMLG CANX CBX4 CCDC136 CCDC71L CCZ1 CDC42SE2 CDK6 CDK7 CDS2 CFAP68 CFL2 CHCHD2 CHCHD3 CHKA CHPF2 CHRM4 CLCF1 CLEC2B CNOT12 CNOT4 COX5A COXFA4 CREB3L2 CTSW CXXC5 DBF4 DBNDD1 DCUN1D1 DENND11 DLD EEF1B2 EEF2 EI24 EIF1AX EIF2AK1 EIF4H EPHB6 ESYT2 ETS2 FAM171B FAM53C FBXO36 FIS1 FNBP1L FSCN1 GCC1 GET4 GNA15 GNAI1 GPR174 GRAMD2B GSTK1 GUSB H1-10 H2AZ2 H3-3B HINT1 HIVEP1 HMGA1 HMGA2 IDH2 IGLON5 IGSF10 IL18 IL2RG INHBA ITM2A KBTBD8 KCTD10 KLHL26 KMT2E LANCL2 LGALS3BP LIN28B LMTK2 LRP12 LYPLA1 MARCKSL1 MCM7 MDH2 MEST MIDEAS MSANTD3 MT-ND3 MTHFD2L MTPN MUL1 MXRA7 NACA NDUFB2 NIPSNAP2 NPM1 NPM3 NSA2 NT5C3A OCIAD2 OR3A2 ORAI2 OSGIN2 PANX2 PCCB PDE4D PHAX PLPP1 PMF1 PMPCB POLD2 POLR1F POM121 PON2 POU1F1 PPP3R1 PRAF2 PRKAB2 PROSER2 PRRC1 PRSS57 PSMA1 PSMA2 PTP4A1 PTX3 PTX4 QPRT RACK1 RAP2C RCC1L REPIN1 RHBDD2 RP9 RPL12 RPL14 RPL19 RPL23 RPL37A RPL5 RPLP1 RPS12 RPS2 RPS25 RPS4X RPS6 SBDS SEM1 SEPHS2 SERTAD2 SLC75A1 SMIM24 SND1 SPATA2 SPRY1 SRI SSBP1 ST7 STAR STARD3NL SUMF2 TCAF2 TEX30 TIE1 TMED4 TMEM60 TMX4 TOX TRIM24 TZMP1 UBLCP1 UBXN2A USP42 VOPP1 WASL WT1 YKT6 YWHAG ZBED3 ZDHHC4 ZFP1 ZFP91 ZNF273 ZNF3 ZNF304 ZNF35 ZNF398 ZNF428 ZNF570 ZNF655 ZNF669 ZNF680 ZNF746 ZNF766 ZNF777 ZNF800 ZNF805 ZSCAN25
Column: HEM3-9-e70104-s006.xlsx-Up_in_Later_vs_Fetal_JMML-Gene_name

Genes (856): AASS ABCC3 ABHD15 ABI3 ABTB1 ACSL1 ACSS2 ACTN1 ADAM12 ADAP2 ADCY2 ADCY9 ADGRE2 AGTRAP AK5 ALDH2 ALOX5 ALX4 ANGPT4 ANKFY1 ANKRD18B ANO2 ANO6 ANXA2 ANXA5 APAF1 APBB2 APCS APOBEC3A APOL4 AQP1 ARAP1 ARFGEF3 ARFIP1 ARHGAP24 ARHGAP27 ARHGAP31 ARHGEF10L ARHGEF11 ARHGEF12 ARL13A ARPC5 ARPIN ARRB2 ARRDC2 ARSL ASGR1 ASGR2 ASXL2 ATG2A ATG4C ATM ATOSB ATP1A2 ATP2B2 ATP7A ATP9A B4GALNT3 BACH2 BAIAP2 BATF3 BFSP1 BICC1 BMERB1 BMP2K BTBD19 BTG4 BTN3A1 C17orf100 C1QA C1QB C1QC C1orf21 C2CD5 C5AR1 C5AR2 C8B C8orf88 CA1 CA13 CA3 CALD1 CAMK1 CAMTA2 CAPN2 CARD8 CASKIN2 CATIP CAVIN3 CBX7 CC2D2A CCDC106 CCDC149 CCDC68 CCN2 CCND3 CCR1 CD14 CD163 CD1D CD226 CD247 CD300C CD300E CD300LB CD36 CD4 CD40 CD68 CD86 CD93 CDA CDC42BPB CDH23 CDH5 CDKN1A CEBPD CELSR2 CELSR3 CEP250 CEPT1 CES1 CETN1 CFAP298 CFAP57 CFP CGNL1 CHMP4C CHRM3 CHST15 CIAO3 CIITA CILK1 CLCN4 CLEC10A CLEC11A CLEC4E CLMN CLTCL1 CMKLR1 CMTM5 CNR1 COL17A1 COL27A1 COL6A6 COLQ CORO2B CPNE5 CPPED1 CPXCR1 CR1L CREBL2 CRISPLD2 CRMP1 CROCC CRYBB2 CRYBG3 CRYM CSF1R CST3 CTIF CTSH CTSL CTSS CTXN3 CUEDC1 CX3CR1 CXCL16 CXCL5 CXCR2 CYBB CYBC1 CYRIA DAB2 DAGLA DCAF12 DCBLD1 DCBLD2 DEF8 DEFB116 DGAT2 DGKH DGKI DIRAS1 DMXL2 DNM3 DOCK1 DOCK10 DPYD DPYSL2 DRAXIN DRC5 DUSP1 DUSP19 DUSP26 DUSP6 DYNC1I1 DYNLT4 DZIP1L EEA1 EFNB1 EFNB3 EFR3B EMILIN2 EML5 ENAH ENDOD1 ENKUR ENOX2 ENPP1 ENTPD1 EPB41L3 EPHX2 EVA1A EVA1C EVC EVPL EXOC6B EXT1 F13A1 F5 FAM110A FAM111A FAM149A FAM20A FAM20C FAM86B1 FAM90A1 FAT3 FAXDC2 FCAR FCER1A FCGBP FCGR3A FCHO2 FCN1 FCN2 FCRL1 FFAR2 FGD1 FGD2 FGD4 FGL2 FGR FITM2 FJX1 FKBP15 FLCN FLI1 FLVCR2 FMN1 FMNL2 FN3K FOS FOSB FPR1 FPR3 FRAS1 FRAT1 FRMD4A FSCN2 FSHB FSTL3 FYN FZD2 GABBR1 GABPB2 GARIN3 GAS2L1 GAS2L3 GAS6 GASK1B GATM GBGT1 GCNT2 GDF15 GIMAP4 GLT1D1 GLT6D1 GNA11 GNAO1 GNAZ GNG2 GNGT2 GNS GOLM1 GP1BA GP5 GPAT3 GPR162 GPRASP2 GRIP1 GUCY1B1 HBE1 HCK HEPACAM2 HEYL HFE HIVEP2 HK3 HLA-DMA HLA-DMB HLA-DOA HLA-DPB1 HLA-DQA2 HLA-DQB2 HLA-F HMOX1 HNMT HOXB3 HPDL HPSE HSD3B1 HVCN1 ID1 IFFO1 IFI30 IFITM3 IFNA8 IFNAR1 IGF2BP1 IGF2R IGSF3 IGSF6 IKBKB IL13RA1 IL16 IL1A IL1B IL1R2 IL21R IL32 INF2 INPP4A INSR INTU IPMK IQSEC1 IQSEC2 IRAG1 IRF2 IRS1 IRX3 ITGA2 ITGA5 ITGA6 ITGAM ITGAX ITGB3 ITPR1 ITSN1 IVNS1ABP JAK2 JAML JUN JUNB KALRN KANK1 KANK2 KANSL1L KAT14 KAZALD1 KCNC3 KCND3 KCNE1 KCNH3 KCNJ11 KCNK6 KCNMA1 KCNQ1 KCNQ4 KCTD12 KCTD17 KIAA0513 KIAA1217 KIAA1671 KIF1B KIF1C KLF4 KLF8 KLHL18 KLHL32 KNDC1 KRT26 KRTAP9-9 L1TD1 LAMA5 LAMB3 LANCL3 LARP4B LCA5 LDHD LDLRAD3 LDLRAD4 LDLRAP1 LGALS2 LGALS3 LGMN LGR4 LHFPL1 LHFPL6 LILRA1 LILRA5 LILRA6 LILRB1 LILRB2 LILRB3 LILRB4 LIMCH1 LIPM LONRF3 LOXHD1 LPP LRCH2 LRFN3 LRP1 LRRC2 LRRC25 LRRC27 LRRC72 LRRK2 LTBR LURAP1L LYPD5 LYST LYVE1 MAB21L1 MAFB MAGEB17 MAGI3 MAMDC4 MAOA MAP2 MAP3K10 MAP3K15 MAP3K21 MAP3K5 MARCHF1 MARCO MAST3 MATN4 MCOLN1 MEF2C MEFV MEIOC MGST1 MINDY1 MINK1 MIPOL1 MKI67 MME MOB3C MOCS2 MPEG1 MPP7 MPPED2 MRC1 MS4A14 MS4A6A MS4A6E MS4A7 MTHFR MTUS1 MUC20 MUC6 MYCT1 MYH15 MYL9 MYO16 MYO1D MYO1E MYO5A MYO5C MYO7A MYOF MYOM2 NACC2 NAV3 NBEA NBPF1 NCAM1 NCF1 NCF2 NDN NECAB1 NEIL1 NEO1 NES NETO2 NFAM1 NFIB NHS NHSL1 NHSL2 NICOL1 NID1 NINL NKX2-3 NLRC4 NLRP12 NLRP2 NOD2 NOTCH3 NPL NR1D1 NR6A1 NRG1 NRXN2 NTMT2 NTNG1 NUAK2 NUDT11 NUP62CL NUTM1 NXF3 OBSCN OLFM1 OLFML2A OLFML2B OPLAH OR2AG2 OR52B6 OSBP2 OSBPL11 OTUD1 P2RY12 PANK4 PAPLN PAPSS2 PARD3 PBK PCDH12 PCMTD2 PCP4 PCYT1A PDE5A PDK4 PEAK3 PECR PELO PF4 PHETA1 PHETA2 PHF21B PI3 PI4K2A PID1 PKIB PKP2 PLA2G2C PLBD1 PLCB3 PLEC PLEKHG1 PLEKHG4B PLEKHH2 PLS3 PLSCR4 PLXDC2 PLXNA2 PLXNB2 PNP PODXL POLN POMC PON1 POU2F2 PPFIBP1 PPM1E PPM1L PRDM5 PRICKLE3 PRIMPOL PRKG1 PRLR PROS1 PRR5L PRUNE2 PSD3 PSTPIP1 PTAFR PTGES PTGFRN PTGIR PTGR1 PTMS PTPDC1 PTPRD PTPRG PTPRJ PVR PXDN RAB10 RAB11FIP3 RAB23 RAB39A RAB6B RAD52 RAD9B RADX RAG2 RAMP3 RAPH1 RASIP1 RASSF4 RBM41 RBM47 RBMXL2 RBP7 RECQL REEP3 REM1 REXO2 RFPL1 RGCC RGPD2 RGS12 RGS18 RIC8B RIN1 RIPOR2 RNASEL RNF182 RNF186 RNH1 ROBO1 ROCK2 ROGDI RPEL1 RPS6KA1 RRP12 RS1 RTBDN RTN1 RUNX1T1 RXRA S100A6 S100A9 S1PR4 SALL4 SAMD11 SASH1 SCARF1 SCD5 SCIMP SCN9A SCPEP1 SCRN3 SDSL SEC14L2 SECTM1 SELP SELPLG SEMA4A SEMA4B SEMA6C SEPTIN4 SERPINA1 SERPINE1 SETD7 SEZ6 SEZ6L SEZ6L2 SFTPD SGK1 SGMS2 SH2D4B SH3BGRL2 SHANK1 SHROOM1 SHROOM4 SHTN1 SIGLEC1 SIGLEC7 SIGLEC9 SIRPB1 SIRPB2 SLC11A1 SLC15A3 SLC15A5 SLC16A2 SLC16A9 SLC22A16 SLC24A4 SLC25A37 SLC26A11 SLC2A10 SLC2A13 SLC2A14 SLC30A6 SLC35F6 SLC37A2 SLC38A12 SLC38A9 SLC46A1 SLC7A7 SLC8A1 SLC8B1 SLC9A1 SLC9A9 SLIT1 SMARCD3 SMC1B SMPDL3A SNAI1 SNCAIP SNTB2 SNX20 SNX21 SNX24 SNX25 SNX27 SORBS3 SORT1 SOS1 SPATA18 SPATA19 SPINT1 SPINT4 SPR SPTB SPX SQOR SRC SRGAP2 SRGAP3 SRRM3 SSPN SST SSX3 ST14 ST6GAL1 ST7L STAB1 STAC STARD13 STARD8 STEAP2 STK32B STK38 STUM STXBP1 SULF2 SYNE1 SYNE3 SYNM SYTL4 TACSTD2 TAFA5 TAGAP TBC1D12 TBC1D4 TBC1D8 TBC1D9 TBCE TCEA3 TCEAL7 TCIRG1 TCP10L TDRD9 TEAD4 TEK TFEB TGFBI THBD THBS4 THEMIS2 TIAM1 TIGD7 TIMD4 TIPE2 TLR4 TLR5 TLR8 TMEM150C TMEM176A TMEM176B TMEM260 TMEM273 TMOD2 TMT1B TMTC2 TNFRSF1B TNFSF15 TNS1 TNXB TOM1L1 TOM1L2 TP73 TPRG1L TREML1 TRIM5 TRIM7 TRMT1L TRNP1 TRPC6 TSPAN14 TSPAN8 TSPAN9 TTYH2 TUB TUBA4A TUBAL3 TUBB1 TYMP TYROBP UBXN11 UGT1A10 UGT1A4 UGT2A3 UNC119 USP31 USP40 VASH1 VAV1 VCAN VDR VLDLR VNN2 VSIG10 VSIG4 WASF3 WASHC4 WBP1L WDFY3 WDR17 WDR6 WLS WNT2B WWC2 XK ZC3H4 ZDHHC13 ZFHX2 ZFP36 ZFP36L1 ZFYVE16 ZFYVE9 ZHX2 ZNF135 ZNF154 ZNF205 ZNF214 ZNF311 ZNF385A ZNF418 ZNF462 ZNF532 ZNF653 ZNF718 ZNF75A ZNF804A ZNF814 ZNF98 ZSWIM5 ZSWIM6
Column: HEM3-9-e70104-s006.xlsx-Up_in_Fetal_vs_Later_JMML-Gene_name

Genes (449): AASS ABCA3 ABHD17C ADAM28 ADAMTS3 ADCY7 ADCY9 ADGRG3 ADGRG6 AGBL2 AGR2 AK4 AKAP10 AKAP6 AKR1C3 ALDH1L2 ALDOC AMIGO1 AMOTL1 ANKFN1 ANKRD13B ANXA5 APOBR ARHGAP18 ARHGAP32 ARHGAP42 ARHGAP5 ARHGEF10 ARHGEF11 ARID3A ARPIN ASAP2 ATG10 ATP11A ATP6V1C1 AUTS2 BACH2 BAG2 BCORL1 BEND6 BICC1 BSPRY BTG3 C1orf198 C1orf21 C2orf66 C8orf88 CACNG4 CAPN2 CAPNS2 CAST CAV1 CBX8 CCDC112 CCDC125 CCDC136 CCDC141 CCDC149 CCDC6 CCDC88B CCL28 CCL5 CD244 CD248 CD276 CD28 CD7 CD9 CD96 CDC14B CDC42BPA CDK14 CEP15 CES3 CGREF1 CHMP4C CIBAR1 CLDN10 CLEC11A CLEC14A CLEC4G CLEC9A CLGN CLIP2 CNKSR2 COL10A1 COL4A5 CPA6 CPVL CREB3L3 CREB5 CSNK1E CTHRC1 CTIF CTSE CTSF CYFIP1 CYP4V2 DCBLD1 DCBLD2 DENND1C DGKQ DICER1 DMC1 DNAH14 DNMT3A DOCK1 DPYSL3 DSG2 DST DSTN EDARADD EFNB1 EPB41L3 EPCAM EPHB4 EREG EVA1C EXOC6B F13A1 F2RL1 FAAH FAM167A FBN2 FCER1A FCGR2A FCRL4 FHL1 FIGNL2 FJX1 FNBP1L FRMD6 FSTL1 FZD3 GABBR1 GATM GGT1 GMCL1 GMIP GNA14 GNAZ GOLM1 GPHN GPR141 GRIK5 GSTA4 GSTT1 GYG2 GYPA HBG1 HBG2 HECTD2 HEMGN HFM1 HHIP HLA-DQA2 HMGA2 HMGN5 HOOK1 HOXA1 HOXA10 HPGD HRK HTR7 IGF1R IGF2BP2 IGFBP2 IGSF9 IL2RA IL7 INPP5J INSR INTU IQSEC3 IRS1 ITGA2 ITGA4 ITGAD JAZF1 JMY JPH1 KANSL1L KBTBD11 KCNA3 KCNH4 KCNIP3 KCNQ5 KCTD3 KIF21B KIR3DL3 KLF9 KLHDC7B KLHL13 KLHL32 KRT18 LAG3 LAMB2 LAX1 LCA5 LGALS12 LGALS3BP LGR4 LHFPL6 LIAT1 LIN28B LMO4 LONRF3 LPCAT2 LRCH2 LRRC26 LRRC4 MAGI3 MAMDC2 MANEAL MAP3K20 MAP3K21 MAP3K9 MAP9 MARVELD1 MCUB MDFI MECOM MFAP4 MGAT4A MGST1 MOCS2 MOK MORC4 MPDZ MPP7 MRAS MRM3 MSS51 MTARC1 MTCL1 MYLK MYO1D MYO5A MYRF NAGLU NAP1L3 NDN NEFH NKD2 NPM2 NPTX2 NPY NR5A1 NRARP NRSN2 NT5DC3 NUDT10 NUDT11 NUP62CL OLFML2A OR3A2 OSBPL3 PABPC4L PAIP2B PAK4 PANX1 PARP3 PBX1 PCBP3 PCCA PCDHGA10 PCDHGA11 PCDHGA4 PCDHGA5 PCDHGA6 PCDHGA7 PCDHGA8 PCDHGA9 PCDHGB1 PCDHGB2 PCDHGB3 PCDHGB5 PCDHGB6 PCDHGB7 PCDHGC3 PCDHGC4 PCGF5 PCSK5 PCSK6 PDK1 PDZRN4 PECR PELO PHGDH PIP4K2C PIP5K1C PITPNM1 PITPNM2 PKIG PKP2 PLEKHG1 PLEKHG3 PLEKHG4 PLEKHG4B PLEKHG5 PLEKHH3 PLOD2 PLS3 PLSCR4 PLXDC2 PPM1L PPP2R3A PRAME PRDX2 PREPL PRF1 PRKCA PRKN PRPSAP2 PRXL2A PTGR3 PTPN13 PTX4 PURA PXDN PYHIN1 RAB38 RASAL2 REG4 RETREG1 RGS16 RHEX RNASEH2C RNF223 ROBO1 ROR2 RPL39L RTL8A RTL8C RUMY3 RUNDC3A RUNX1 SAXO5 SCD5 SCN9A SDHC SEMA7A SERPINE2 SERPINF2 SETD7 SGCB SGMS2 SH2D1A SH3BGRL2 SH3BP1 SHROOM4 SLAIN1 SLAMF6 SLC22A15 SLC22A17 SLC25A1 SLC2A10 SLC2A13 SLC5A10 SLC7A11 SLC7A3 SLCO4C1 SLFN12L SMIM10 SOAT2 SPAG6 SPATS2L SPIRE1 SPOCK3 SPP1 SRGAP3 STAC STK33 STK38L STRA6 STXBP1 SVOPL SYT1 TAAR8 TBC1D12 TBC1D30 TBC1D4 TBKBP1 TCF7 TCN1 TENM1 TESC TFAP2E TGIF1 TH THY1 TIAM1 TMBIM1 TMEM150C TMEM191C TMEM44 TMPRSS13 TNFRSF25 TOGARAM2 TOX TPD52 TPPP3 TRAF3IP3 TRIM71 TRPC1 TSPAN5 TSPYL5 TSSK6 TTC9 TTLL7 TTN TUBB6 TUSC1 TWIST1 UACA UNC13B VEZF1 VPREB3 VSIG10L WDR17 WDR81 WHRN WT1 WWC2 XPO1 XRRA1 ZC2HC1A ZC3HAV1L ZC4H2 ZDBF2 ZDHHC1 ZNF112 ZNF185 ZNF205 ZNF219 ZNF221 ZNF418 ZNF433 ZNF469 ZNF516 ZNF521 ZNF595 ZNF704 ZNF711 ZNF717 ZNF718 ZNF814 ZNF844 ZNF98
Column: HEM3-9-e70104-s006.xlsx-Meth_High_vs_Meth_Low_JMML-Gene_Name

Paper: PMC11934893
